Source: Rummagene, which extracts columns of genes from supplementary tables. Genes are given as human symbols even where the study used another organism, and not in the table's order.

Genes (10): AQP1, AR, BSG, CASP4, CD44, ERMAP, GNE, ID1, MITF, WHRN
Column: JGRD-123-8315.nxml--State
Caption: provides biweekly averaged surface [NH3] across the continental United States (National Atmospheric Deposition Program, 20**1**)  Selected Ammonia Monitoring Network SitesNYSCOHMIINILWIMNOKTXCONMIDCAWAAR

Paper: PMC6473605
